Paper: PMC12603738
Source: Rummagene, which extracts columns of genes from supplementary tables. Genes are given as human symbols even where the study used another organism, and not in the table's order.

Column: bmjgh-10-11-s001.docx-2-Genetic_alteration
Genes (5): MYBPC3 KCNH2 TTN KCNQ1 RYR2
